Gene lists read by software from the paper's tables and supplementary files (Rummagene). Names were converted to human gene symbols, whatever the organism studied; row order is not kept.

Genes (673): AATF, ABCF2, ABT1, ACIN1, ACTL6A, ACTR1A, ACTR1B, ADAR, AFG2A, AGK, AHCTF1, AHDC1, AIMP2, AKAP8, AKAP8L, ALDH18A1, ANKRD17, AQR, ARHGAP5, ARID2, ASH2L, ASPH, ATAD2, ATAD3A, ATAD3B, ATP2A2, ATP5F1B, ATXN10, AURKB, B2M, BAG2, BAZ1A, BAZ1B, BCAS2, BCCIP, BCLAF1, BMS1, BOP1, BRPF1, BUB3, C11orf98, C12orf43, C1D, C1QBP, C1orf35, C4A, CAPRIN1, CAPZA1, CAPZA2, CAVIN1, CAVIN2, CBFA2T2, CBLB, CBX3, CCDC12, CCDC137, CCDC86, CCNK, CCNT1, CCPG1, CD2BP2, CDC42BPA, CDCA7L, CDK9, CDKN2A, CEBPZ, CENPV, CEPT1, CETN2, CHD1, CHD3, CHD4, CHERP, CHLSN, CHTOP, CKAP4, CLPTM1L, COBL, COL5A1, CPSF1, CPSF3, CRNKL1, CSNK2A3, CSTF1, CSTF3, CTCF, CTNND1, CUX1, CYFIP1, DARS1, DCTN1, DCTN2, DCTN3, DCTN4, DDOST, DDX1, DDX17, DDX18, DDX20, DDX21, DDX24, DDX27, DDX31, DDX42, DDX46, DDX47, DDX5, DDX50, DDX51, DDX52, DDX54, DDX55, DDX56, DEK, DHX15, DHX30, DHX36, DHX37, DHX38, DHX8, DHX9, DIMT1, DKC1, DLST, DMAP1, DNAJC13, DNAJC9, DNTTIP2, DPM1, DPY30, DROSHA, EBNA1BP2, EEF1D, EFTUD2, EHMT1, EHMT2, EIF2S1, EIF3A, EIF3C, EIF4A1, EIF4E2, EIF4G1, EIF6, ELAVL1, ELOVL5, EMD, EPRS1, ERCC6, ERH, ESRRA, EWSR1, EXOSC1, EXOSC10, EXOSC3, EXOSC4, EXOSC5, EXOSC6, EXOSC7, EXOSC8, EXOSC9, FAM120A, FAR1, FARP1, FAU, FBL, FBLL1, FNBP4, FOXC1, FOXP1, FTSJ3, FUBP3, FUS, FXR1, FXR2, G3BP1, G3BP2, GATAD2A, GEMIN2, GEMIN4, GEMIN6, GEMIN8, GIGYF2, GLYR1, GNG12, GNL2, GNL3L, GOLGA2, GPATCH4, GRWD1, GSN, GTF2I, GTF3C1, GTF3C2, GTF3C3, GTF3C4, GTF3C5, GTPBP4, H1-10, H2AZ2, H2BC13, HACD3, HADHB, HCFC2, HDAC1, HEATR1, HNRNPC, HNRNPM, HNRNPR, HP1BP3, HSD17B4, HSP90AA1, HSP90B1, IARS1, IFI16, IGF2BP2, IGF2BP3, IK, ILF2, ILF3, IMP3, IMP4, INO80, IRF2BPL, ISY1, JADE2, JUND, KAT7, KATNAL2, KAZN, KHDRBS1, KIF23, KMT2A, KMT2B, KNOP1, KPNA2, KRI1, KRR1, KTN1, LAMA5, LARP1, LAS1L, LDHB, LLPH, LMO7, LRRC8B, LSG1, LUC7L, LUC7L3, LUZP1, LYAR, MAGOH, MATR3, MCM2, MDC1, MDN1, MEN1, MEPCE, MFAP1, MFF, MKI67, MOV10, MPHOSPH10, MPHOSPH6, MRE11, MRPL12, MRPL23, MRPL24, MRPL28, MRPL47, MRPS22, MRPS26, MRPS27, MRPS34, MRPS9, MRTO4, MTA2, MTDH, MTREX, MUS81, MVP, MYBBP1A, MYH10, MYH14, MYO1B, MYO1C, NAP1L1, NAT10, NCAPD3, NCBP1, NCOR1, NFIB, NFIC, NHP2, NIBAN2, NIFK, NIP7, NKRF, NOC2L, NOC3L, NOL10, NOL11, NOL12, NOL6, NOL8, NOL9, NOM1, NONO, NOP10, NOP14, NOP16, NOP2, NOP53, NOP58, NOP9, NPM1, NPM3, NR2F2, NSA2, NSD3, NUFIP2, NUMA1, NUP107, NUP133, NUP153, NUP93, NUP98, NVL, OSBPL3, PABPC1, PABPC4, PABPN1, PACSIN3, PAICS, PAK1IP1, PAXBP1, PBRM1, PCF11, PDCD11, PDIA3, PEG10, PELP1, PES1, PGAM5, PHLDA2, PITX3, PLRG1, PNN, PNP, PNPLA6, POLR1B, POLR1C, POLR1G, POLR2E, POLR2H, POLRMT, POP1, PPAN, PPHLN1, PPIH, PPIL1, PPIL3, PRDX3, PRH1, PRP4K, PRPF19, PRPF3, PRPF31, PRPF4, PRPF40A, PRPF6, PRPF8, PRR12, PRRC2A, PSIP1, PSMA4, PSMA5, PSMB6, PSPC1, PTDSS1, PUM1, PUM3, PURA, PWP1, PWP2, QKI, RACGAP1, RACK1, RAD21, RAE1, RALY, RBBP4, RBBP5, RBBP6, RBBP7, RBM10, RBM14, RBM15, RBM17, RBM25, RBM28, RBM34, RBM4, RBM5, RBM7, RBM8A, RBMX, RCL1, REXO4, RFC1, RFC2, RFC3, RFC4, RFC5, RIF1, RIOX1, RMP64, RNPS1, RPF2, RPL10, RPL10A, RPL11, RPL12, RPL13, RPL13A, RPL14, RPL15, RPL17, RPL18, RPL18A, RPL19, RPL21, RPL23, RPL23A, RPL24, RPL26, RPL26L1, RPL27, RPL28, RPL29, RPL3, RPL30, RPL31, RPL32, RPL34, RPL35, RPL35A, RPL36, RPL36A, RPL36AL, RPL37A, RPL4, RPL5, RPL6, RPL7A, RPL7L1, RPL8, RPL9, RPLP0, RPLP2, RPP30, RPS11, RPS12, RPS13, RPS14, RPS15, RPS17, RPS18, RPS20, RPS21, RPS23, RPS24, RPS25, RPS26, RPS27L, RPS28, RPS29, RPS3, RPS3A, RPS4X, RPS6, RPS7, RPS8, RPSA, RRP1, RRP12, RRP15, RRP1B, RRP7A, RRP8, RRS1, RSL1D1, RSL24D1, RTRAF, RUVBL1, RUVBL2, SAFB, SAFB2, SAP18, SCAF11, SCYL2, SDAD1, SEC61A1, SENP3, SET, SF3A1, SF3A2, SF3A3, SF3B2, SF3B4, SF3B6, SFPQ, SGPL1, SLC25A10, SLC25A11, SLC39A7, SLC3A2, SLC7A5, SLTM, SMARCA4, SMARCA5, SMARCB1, SMARCC2, SMARCD1, SMARCE1, SMC1A, SMC2, SMC3, SMC4, SMN1, SMU1, SNRNP200, SNRNP40, SNRNP70, SNRPA1, SNRPD1, SNRPE, SNRPG, SNRPN, SNU13, SNW1, SON, SPATS2, SPDEF, SPOUT1, SQSTM1, SREK1, SRP14, SRP68, SRP9, SRPK1, SRPK2, SRRM1, SRRM2, SRSF1, SRSF10, SRSF2, SRSF3, SRSF4, SRSF5, SRSF6, SRSF7, SRSF9, SSB, SSBP1, SSRP1, STRAP, STT3A, SUGP2, SURF6, SYBU, SYF2, SYMPK, TAF15, TAF1C, TARDBP, TASOR, TBL2, TBL3, TCERG1, TCOF1, TENT4B, TEX10, TFAM, TFAP4, TFCP2, TFIP11, TFRC, THEM6, THOC2, THOC6, THRAP3, TIA1, TIAL1, TIMM50, TJP1, TJP2, TMEM109, TOE1, TOP1, TOP2A, TOP2B, TOR1AIP1, TPM1, TPX2, TRA2A, TRAM1, TRIM28, TRIP10, TRIP12, TRMT1L, TRRAP, TSLIG3A, TSR1, TUBB6, TWNK, U2AF2, U2SURP, UBAP2, UBTF, UPF1, URB1, USP39, UTP20, UTP3, VCP, WASHC2C, WASHC4, WASHC5, WDR12, WDR18, WDR3, WDR36, WDR5, WDR62, WDR82, WIZ, WTAP, XAB2, XPC, XPO1, XRCC5, XRN2, YBX3, YTHDC1, YTHDF1, YTHDF3, YY1, ZBTB10, ZC3H11A, ZC3H13, ZC3H14, ZC3H18, ZC3H4, ZC3HAV1, ZCCHC8, ZFC3H1, ZFP91, ZFR, ZFY, ZMYM3, ZMYM4, ZMYND8, ZNF146, ZNF148, ZNF184, ZNF326, ZNF462, ZNF512B, ZNF552, ZNF592, ZNF629, ZNF638, ZNF687
Column: 13058_2022_1547_MOESM3_ESM.xlsx-Menin_interactors-Supplementary_Table_S2C_Menin_nuclear_interactors_identified_in_MCF7_cells
Caption: compartment (nucleus or cytoplasm) or, in the nucleus, the nature of the ligand [10, **3**]  Additional file 3: Table S2. Masa Spectrometry data

Genes (557): AATF, ABCF2, ABT1, ACIN1, ACTL6A, ADAR, AFG2A, AGK, AHCTF1, AHDC1, AIMP2, AKAP8, AKAP8L, ALDH18A1, AQR, ARID2, ASH2L, ASPH, ATAD2, ATAD3A, ATAD3B, ATP2A2, ATP5F1B, ATXN10, B2M, BAG2, BAZ1A, BAZ1B, BCAS2, BCCIP, BMS1, BOP1, BRPF1, C11orf98, C12orf43, C1D, C1QBP, C1orf35, CAPRIN1, CAPZA1, CAVIN1, CAVIN2, CCDC12, CCDC137, CCDC86, CCNK, CCNT1, CD2BP2, CDC42BPA, CDCA7L, CDK9, CDKN2A, CEBPZ, CENPV, CEPT1, CETN2, CHD1, CHD3, CHD4, CHERP, CHLSN, CHTOP, CKAP4, CLPTM1L, COBL, COL5A1, CPSF1, CPSF3, CRNKL1, CSNK2A3, CTCF, CTNND1, CUX1, CYFIP1, DARS1, DCTN1, DDOST, DDX1, DDX17, DDX18, DDX21, DDX24, DDX27, DDX31, DDX42, DDX46, DDX47, DDX5, DDX50, DDX51, DDX52, DDX54, DDX55, DDX56, DEK, DHX15, DHX30, DHX36, DHX8, DHX9, DIMT1, DLST, DMAP1, DNAJC13, DNAJC9, DNTTIP2, DPM1, DPY30, DROSHA, EBNA1BP2, EEF1D, EFTUD2, EHMT2, EIF2S1, EIF3A, EIF3C, EIF4A1, EIF4G1, EIF6, ELAVL1, EMD, EPRS1, ERCC6, ERH, EXOSC1, EXOSC10, EXOSC3, EXOSC4, EXOSC5, EXOSC6, EXOSC7, EXOSC8, EXOSC9, FAM120A, FAR1, FARP1, FAU, FBL, FBLL1, FNBP4, FOXC1, FOXP1, FTSJ3, FUBP3, FXR1, FXR2, G3BP1, G3BP2, GATAD2A, GEMIN2, GEMIN4, GEMIN8, GIGYF2, GLYR1, GNG12, GNL2, GNL3L, GPATCH4, GRWD1, GSN, GTF2I, GTF3C1, GTF3C2, GTF3C3, GTF3C4, GTF3C5, GTPBP4, H1-10, H2BC13, HACD3, HADHB, HCFC2, HDAC1, HEATR1, HNRNPM, HNRNPR, HP1BP3, HSP90AA1, HSP90B1, IARS1, IFI16, IGF2BP2, IGF2BP3, IK, ILF3, IMP3, IMP4, INO80, ISY1, JUND, KIF23, KMT2A, KNOP1, KPNA2, KRI1, KRR1, KTN1, LAMA5, LARP1, LAS1L, LDHB, LLPH, LMO7, LRRC8B, LSG1, LUC7L, LUC7L3, LUZP1, LYAR, MAGOH, MARS1, MATR3, MDC1, MDN1, MEN1, MEPCE, MKI67, MOV10, MPHOSPH10, MPHOSPH6, MRPL12, MRPS22, MRPS26, MRPS34, MRPS9, MRTO4, MTA2, MTREX, MUS81, MVP, MYBBP1A, MYH10, MYH14, MYO1B, MYO1C, NAP1L1, NCAPD3, NCBP1, NFIB, NFIC, NHP2, NIP7, NKRF, NOC2L, NOC3L, NOL10, NOL11, NOL12, NOL6, NOL8, NOL9, NOM1, NONO, NOP10, NOP14, NOP16, NOP2, NOP53, NOP58, NOP9, NPM1, NPM3, NR2F2, NSA2, NSD3, NUP133, NUP153, NUP93, NUP98, OSBPL3, PABPC1, PABPC4, PABPN1, PACSIN3, PAICS, PAK1IP1, PAXBP1, PBRM1, PCF11, PDCD11, PEG10, PELP1, PES1, PGAM5, PLRG1, PNN, PNPLA6, POLR1B, POLR1C, POLR1G, POLR2E, POLR2H, POLRMT, POP1, PPAN, PPHLN1, PPIH, PPIL1, PRDX3, PRP4K, PRPF3, PRPF31, PRPF4, PRPF40A, PRPF6, PRPF8, PRRC2A, PSIP1, PSMA4, PSMA5, PSPC1, PTDSS1, PUM1, PUM3, PURA, PWP1, PWP2, QKI, RACGAP1, RACK1, RAE1, RALY, RBBP4, RBBP6, RBBP7, RBM10, RBM15, RBM25, RBM28, RBM34, RBM4, RBM5, RBM7, RBM8A, RCL1, REXO4, RFC1, RFC2, RFC3, RFC4, RFC5, RIF1, RIOX1, RMP64, RNPS1, RPF2, RPL10A, RPL11, RPL12, RPL13A, RPL15, RPL18, RPL18A, RPL19, RPL21, RPL23, RPL23A, RPL24, RPL26, RPL26L1, RPL27, RPL29, RPL3, RPL30, RPL32, RPL34, RPL35, RPL35A, RPL36, RPL36A, RPL36AL, RPL5, RPL6, RPL7L1, RPL8, RPL9, RPP30, RPS11, RPS12, RPS13, RPS17, RPS18, RPS20, RPS21, RPS23, RPS25, RPS26, RPS27L, RPS28, RPS29, RPS4X, RPS6, RPS7, RPS8, RRP1, RRP12, RRP15, RRP1B, RRP7A, RRP8, RRS1, RSL1D1, RSL24D1, RTRAF, RUVBL1, RUVBL2, SAFB, SAFB2, SAP18, SCAF11, SDAD1, SEC61A1, SENP3, SF3A1, SF3A2, SF3A3, SF3B2, SF3B4, SF3B6, SFPQ, SGPL1, SLC25A10, SLC25A11, SLC39A7, SLTM, SMARCA4, SMARCA5, SMARCB1, SMARCC2, SMARCD1, SMARCE1, SMC1A, SMC2, SMC3, SMC4, SMU1, SNRNP200, SNRNP40, SNRPA1, SNRPD1, SNRPE, SNRPG, SNRPN, SNU13, SNW1, SON, SPDEF, SPOUT1, SQSTM1, SRP68, SRP9, SRPK1, SRPK2, SRRM1, SRRM2, SRSF1, SRSF10, SRSF2, SRSF3, SRSF4, SRSF5, SRSF6, SRSF7, SRSF9, SSB, SSBP1, SSRP1, STRAP, STT3A, SURF6, SYF2, SYMPK, TAF15, TAF1C, TARDBP, TASOR, TBL2, TBL3, TCERG1, TCOF1, TENT4B, TEX10, TFAM, TFAP4, TFCP2, TFIP11, THEM6, THOC2, THOC6, THRAP3, TIA1, TIMM50, TMEM109, TOE1, TOP2A, TOP2B, TOR1AIP1, TPM1, TPX2, TRA2A, TRAM1, TRIM28, TRIP10, TRIP12, TRMT1L, TSLIG3A, TSR1, TUBB6, TWNK, U2SURP, UBAP2, UBTF, UPF1, URB1, USP39, UTP20, UTP3, VCP, WDR12, WDR18, WDR3, WDR36, WDR5, WIZ, WTAP, XAB2, XPC, XPO1, XRCC5, XRN2, YBX3, YTHDC1, YTHDF1, YTHDF3, YY1, ZC3H11A, ZC3H13, ZC3H14, ZC3H18, ZC3H4, ZC3HAV1, ZCCHC8, ZFC3H1, ZFR, ZMYM3, ZMYM4, ZMYND8, ZNF146, ZNF148, ZNF184, ZNF326, ZNF462, ZNF512B, ZNF592, ZNF629, ZNF638, ZNF687
Column: 13058_2022_1547_MOESM4_ESM.xlsx-Foglio1-Supplementary_Table_S3_Common_Dot1L_and_Menin_nuclear_interactors
Caption: compartment (nucleus or cytoplasm) or, in the nucleus, the nature of the ligand [10, 3**4**]  Additional file 4: Table S3. Common Dot1L and Menin nuclear interactors

Genes (342): AATF, ABT1, ACIN1, ACTL6A, AFG2A, AHCTF1, AQR, ARID2, ATP2A2, ATXN10, BAZ1B, BCAS2, BCCIP, BMS1, BOP1, BRPF1, C1D, C1QBP, CAPRIN1, CCDC12, CCDC137, CCDC86, CCNK, CD2BP2, CDK9, CEBPZ, CHD4, CHERP, CHLSN, CHTOP, CPSF1, CPSF3, CRNKL1, CTCF, CYFIP1, DARS1, DCTN1, DDOST, DDX1, DDX18, DDX21, DDX24, DDX27, DDX42, DDX46, DDX47, DDX5, DDX51, DDX52, DDX54, DDX55, DDX56, DHX15, DHX36, DHX8, DHX9, DIMT1, DLST, DMAP1, DNAJC9, DNTTIP2, DPY30, EBNA1BP2, EFTUD2, EIF2S1, EIF3A, EIF4A1, EIF4G1, EIF6, ELAVL1, EPRS1, ERH, EXOSC1, EXOSC10, EXOSC3, EXOSC4, EXOSC5, EXOSC6, EXOSC7, EXOSC8, EXOSC9, FAU, FBL, FNBP4, FTSJ3, GATAD2A, GEMIN4, GEMIN8, GNL2, GNL3L, GRWD1, GTF3C1, GTF3C2, GTF3C4, GTF3C5, GTPBP4, H2BC13, HEATR1, HNRNPM, HNRNPR, HSP90B1, IARS1, IK, ILF3, IMP3, IMP4, INO80, ISY1, KIF23, KMT2A, KPNA2, KRI1, KRR1, LAS1L, LSG1, LUC7L3, MAGOH, MARS1, MDN1, MEN1, MEPCE, MPHOSPH10, MRPL12, MRPS22, MRPS26, MRPS34, MRPS9, MRTO4, MUS81, MYBBP1A, NCAPD3, NCBP1, NHP2, NIP7, NOC2L, NOC3L, NOL10, NOL11, NOL12, NOL6, NOL8, NOL9, NOM1, NONO, NOP10, NOP14, NOP16, NOP2, NOP58, NOP9, NPM1, NPM3, NSA2, NUP133, NUP153, NUP93, NUP98, PABPC1, PABPN1, PAICS, PAK1IP1, PAXBP1, PCF11, PDCD11, PELP1, PES1, PLRG1, PNN, POLR1B, POLR1C, POLR2E, POLR2H, POLRMT, POP1, PPAN, PPHLN1, PPIH, PPIL1, PRP4K, PRPF3, PRPF31, PRPF4, PRPF40A, PRPF6, PRPF8, PRRC2A, PSMA4, PSMA5, PUM1, PWP1, PWP2, RACGAP1, RAE1, RBBP4, RBBP6, RBM10, RBM25, RBM28, RBM4, RBM8A, RCL1, RFC1, RFC2, RFC3, RFC4, RFC5, RNPS1, RPF2, RPL10A, RPL11, RPL12, RPL13A, RPL15, RPL18, RPL18A, RPL19, RPL23, RPL23A, RPL24, RPL26, RPL26L1, RPL27, RPL29, RPL3, RPL30, RPL32, RPL34, RPL35, RPL36, RPL36AL, RPL5, RPL6, RPL7L1, RPL8, RPL9, RPP30, RPS11, RPS12, RPS13, RPS17, RPS18, RPS20, RPS21, RPS23, RPS25, RPS28, RPS29, RPS4X, RPS6, RPS7, RPS8, RRP1, RRP12, RRP15, RRP7A, RRS1, RSL1D1, RSL24D1, RUVBL1, RUVBL2, SAP18, SDAD1, SEC61A1, SF3A1, SF3A2, SF3A3, SF3B2, SF3B4, SF3B6, SFPQ, SLC25A10, SLC39A7, SMARCA5, SMARCB1, SMARCE1, SMC1A, SMC2, SMC3, SMC4, SMU1, SNRNP200, SNRNP40, SNRPA1, SNRPD1, SNRPE, SNRPG, SNW1, SON, SPDEF, SRP68, SRP9, SRRM1, SRRM2, SRSF1, SRSF10, SRSF2, SRSF3, SRSF6, SRSF7, SSBP1, SSRP1, STRAP, SURF6, SYF2, SYMPK, TAF1C, TARDBP, TBL3, TCERG1, TEX10, TFAM, TFIP11, THOC2, THOC6, TOE1, TOP2A, TPX2, TRIP12, TSR1, U2SURP, UBTF, UPF1, URB1, USP39, UTP20, UTP3, VCP, WDR12, WDR18, WDR3, WDR5, WTAP, XAB2, XPO1, XRCC5, XRN2, YTHDC1, YY1, ZC3H18, ZFC3H1, ZMYND8, ZNF687
Column: 13058_2022_1547_MOESM4_ESM.xlsx-Foglio1-Unnamed_3
Caption: compartment (nucleus or cytoplasm) or, in the nucleus, the nature of the ligand [10, 3**4**]  Additional file 4: Table S3. Common Dot1L and Menin nuclear interactors

Paper: PMC9290241 (part 2 of 2)
